Gene lists read by software from the paper's tables and supplementary files (Rummagene). Names were converted to human gene symbols, whatever the organism studied; row order is not kept.

Genes (28): TYROBP, GRN, PRNP, UBQLN2, NOTCH3, TBK1, FUS, SQSTM1, OPTN, PSEN1, CHMP2B, TREM2, DCTN1, CSF1R, ITM2B, PSEN2, PRKAR1B, APP, SIGMAR1, MAPT, TTR, SNCA, APOA1, TARDBP, VCP, CHCHD10, SERPINI1, GSN
Column: 12920_2022_1173_MOESM1_ESM.docx-0-GENE_SYMBOL
Caption: Target sequencing covers 29 genes (Additional file **1**)  Additional file 1. Supplementary material and results: Identification of recurrent genetic patterns from targeted sequencing panels with advanced data science: a case-study on sporadic and genetic neurodegenerative diseases

Genes (13): PSEN2, APP, GSN, NOTCH3, OPTN, FUS, DCTN1, UBQLN2, CSF1R, SERPINI1, PRKAR1B, MAPT, APOA1
Column: 12920_2022_1173_MOESM1_ESM.docx-3-AD

Genes (6): OPTN, MAPT, GSN, CHCHD10, PRNP, FUS
Column: 12920_2022_1173_MOESM1_ESM.docx-3-CJD

Genes (10): FUS, SERPINI1, PRNP, SQSTM1, OPTN, CCNF, TTR, DCTN1, GSN, PSEN1
Column: 12920_2022_1173_MOESM1_ESM.docx-3-E200K

Genes (16): NOTCH3, ITM2B, APOA1, TREM2, CSF1R, GSN, DCTN1, OPTN, PRKAR1B, CCNF, MAPT, APP, PRNP, FUS, UBQLN2, VCP
Column: 12920_2022_1173_MOESM1_ESM.docx-3-V210I

Paper: PMC8830183
